Paper: PMC8994511 (part 1 of 8)
Source: Rummagene, which extracts columns of genes from supplementary tables. Genes are given as human symbols even where the study used another organism, and not in the table's order.

Column: NIHMS1780714-supplement-6.xlsx-TabS5B_lDAS_isoform_usage_Ttest-Unnamed_1
Caption: DS intron clusters across the four-point time course for the two groups (Figures S5A–S5C; **Tables S5A**)
Genes (229): AARSD1 ACRBP AKAP13 ANKHD1 ANXA4 AP3S1 APAF1 ARAP2 ARHGAP30 ARHGEF2 ASAH1 ASCC2 ASNSD1 ATF2 ATM ATOSA ATP11C ATP2A2 AZI2 BAZ1A BBX C9orf72 CANX CASP4 CASP8 CCT8 CD44 CD47 CDC14A CEP57 CFLAR CHD1L CHD2 CNEP1R1 COPB1 CPNE2 CREB1 CS CYLD CYRIB DDB1 DDHD2 DDX17 DDX24 DDX5 DENND2D DGKA DIP2A DNAJC24 DSE DYNC1LI1 E2F6 EI24 EIPR1 ELAC2 ELMO1 ERCC3 ERCC5 ERCC6L2 ERP27 EXOC1 EXOSC1 FAM20A FANCM FER FIBP FMR1 FRYL FXR1 GFM1 GNB2 GNL3 GPBAR1 GRK2 GTF2I H4C14 HCLS1 HELB HEXB HK1 HNRNPH1 HPS4 IARS1 IFI16 IKBKB IL7R IMMT INPP5D INTS4 IRAG2 ITGA6 ITGB1BP1 JMJD1C KATNBL1 KIDINS220 L3MBTL1 LARP4B LCP2 LGMN LONP2 LTA4H LYPLAL1 MACF1 MAP3K8 MARF1 MARS1 MFSD6 MMS19 MRPL37 MTERF1 MYO1F NAMPT NBR1 NIPBL NKTR NUMA1 NUP88 OGFR PANK2 PCM1 PCMTD2 PDE7A PEX1 PFDN5 PHC3 PIP4K2A PLD1 PLRG1 POLK POMT1 POU2F1 PPP1R12A PPP2R2A PPP2R3C PPP6R3 PRKAG1 PRMT2 PSEN1 PSTPIP1 PTP4A2 PTPRA PUS3 RAB11FIP1 RAD50 RALGAPB RALGPS1 RBM39 REX1BD RIOK3 RMC1 RNASEH2B RNF10 RNF19A RNF38 RPL17 RPL27A RPLP2 RPS6KA5 RUVBL1 SENP1 SEPTIN2 SEPTIN9 SERGEF SFXN3 SIK3 SKP1 SLA SLC25A13 SLC6A6 SLFN11 SMARCA2 SMARCE1 SMG1 SMG7 SNRPN SPTAN1 SPTBN1 SRPK1 SRSF1 STARD3 STAT5A STRIP1 SUN2 SUPT20H SYNE1 TBCEL TCERG1 TCP11L1 TERF1 TGFBR3 THOC5 TLE4 TMEM131L TMEM161B TMEM165 TMEM50B TMEM59 TNRC6A TPR TRAPPC4 TRIM13 TTC3 TTLL5 TWF1 UBA1 UBE2D3 UBE2F UBE3B UBL7 USP3 USP9X UXS1 VPS13B VPS41 VPS8 WAC WDFY3 WDR45 WNK1 XPC XPO1 YARS1 YIPF1 ZBTB35 ZFAND6 ZNF274 ZNF432 ZNF441 ZNF83

Column: NIHMS1780714-supplement-6.xlsx-TabS5B_lDAS_isoform_usage_Ttest-Unnamed_8
Caption: DS intron clusters across the four-point time course for the two groups (Figures S5A–S5C; **Tables S5A**)
Genes (191): AAK1 ABCF3 ACSL3 ALG13 AMY2B ANAPC4 ANKHD1 ANKRD12 ARAP2 ARGLU1 ASAH1 ASAP1 ATM BCAP29 BDP1 C17orf75 CAAP1 CAND1 CASP4 CBR4 CC2D1B CCDC82 CCNL1 CCPG1 CD38 CDK5RAP2 CDK7 CFLAR CLDND1 CLK1 CNOT9 COX5B CREB1 CROT DBN1 DBNL DEK DENND4A DGCR8 DNAJC27 DTX4 EIF2B5 EIF2S1 EIF3F EIF4A2 ELMO2 FIBP FIGNL1 FRYL GAS7 GTF2I HDAC2 HELB HIF1A HPGD HPS4 HSBP1 IFT25 IKBKB IMP4 INTS6 ITGB1 JMJD1C KANSL1L KIF27 KLC1 KLHDC2 KMT2A KMT2E LCLAT1 LGALS8 MARF1 MATR3 MIOS MMS19 MORF4L1 MZF1 NCK1 NDUFA5 NF1 NFKBIZ NKTR NOAZFP NOP56 NRF1 NUP107 NUP50 ODF2L OGA OLA1 OMA1 OPA1 PAM PAPOLA PARN PCGF3 PDE4D PDE7A PHACTR4 PIK3C3 PIP5K1B PLCG2 PLK4 PLRG1 PPP1R12A PPP2R2A PPP4R1 PRKAR1A PSMA6 PSMA8 PSMC6 PSMD6 PTP4A2 PTPN12 RABGAP1L RAD50 RALGAPA1 RELCH REV1 RFFL RGPD5 RIC3 RNF213 RNF34 RNF38 RPE RPS6KA5 SEC31A SELENOS SEMA4D SEPTIN7 SIK3 SLC25A13 SMARCA2 SPG7 STAMBP STRIP2 SUMF1 TAF1 TBC1D32 TCERG1 TCP11L1 TERF1 TGFBR3 TIA1 TLE4 TMEM123 TMEM131 TMEM165 TMEM260 TMEM59 TRA2A TRIOBP TRPM7 TSPO TTN UBA1 UBA2 UBE3A UIMC1 UQCRQ UROS USP3 USP32 USP7 USP9Y UTY VAV3 WAC WARS1 WBP2 WDFY1 WDFY3 WDR48 WDR54 WIPF1 YTHDF3 YY1AP1 ZFR ZFX ZGRF1 ZNF2 ZNF217 ZNF429 ZNF493 ZNF506 ZNF576 ZNF582 ZNF585B ZNF608 ZRSR2

Column: NIHMS1780714-supplement-6.xlsx-TabS5B_lDAS_isoform_usage_Ttest-Unnamed_15
Caption: DS intron clusters across the four-point time course for the two groups (Figures S5A–S5C; **Tables S5A**)
Genes (115): AFF1 AKR1C3 ANAPC4 ANKRD12 ANKRD27 AOAH AP3S1 ATM ATOSA ATP2A2 ATP8A1 ATXN7 BRD2 CDC14A CENPC CLDND1 CLVS1 CREB1 DDX17 DDX42 DEK DGKA EI24 EIF4A1 FAM193B FBXL12 FMR1 FRYL GADD45B GART GPR107 HAVCR2 IARS1 IFT80 INTS4 JMJD1C KANSL1L KDM5B LNPEP MACROH2A1 MAP3K12 MARF1 MECP2 MMS19 MON1B MRPL38 NABP1 NADSYN1 NELFCD NF1 NOP14 NUDCD3 NUP42 OGA PAPOLA PARN PCM1 PLRG1 POLA2 POP4 POU2F1 PPM1B PPP2R2A PRPSAP2 PSMA6 PTP4A2 RAD51AP1 RAD51B RBBP7 RBM33 RBPJ RNF138 RNF34 RPL17 SART3 SENP6 SEPTIN11 SIK3 SKP1 SLC25A13 SLC25A36 SLC39A9 SLFN11 SRPK1 SRSF4 SUV39H2 TANGO2 TBC1D4 TCP11L1 TGFBR3 TNRC6A TNS1 TRAPPC8 TRNT1 TTC1 UBA2 UBE2D3 UBE2F USP3 UTY VKORC1 VPS41 VPS50 WDPCP WDR4 WDR73 WWP1 ZFC3H1 ZGRF1 ZNF160 ZNF2 ZNF274 ZNF432 ZNF589 ZNG1E

Column: NIHMS1780714-supplement-6.xlsx-TabS5B_lDAS_isoform_usage_Ttest-Unnamed_22
Caption: DS intron clusters across the four-point time course for the two groups (Figures S5A–S5C; **Tables S5A**)
Genes (1550): ABCA5 ABCD4 ABCE1 ABCF3 ABLIM1 ABRAXAS1 ACADVL ACAP2 ACAT1 ACIN1 ACOT2 ACOT8 ACRBP ACSL6 ACTG1 ACTR10 ACTR6 ACVR1B ACVR2A ADGRE2 ADGRE3 ADGRE5 ADH5 ADIPOR1 ADK ADNP AFF4 AGBL3 AGK AGO3 AGPAT4 AGTPBP1 AHCTF1 AK2 AK5 AKAP13 AKAP8L AKR1B1 AKR1C3 ALDH9A1 ALKBH2 ALPK1 ALS2 ALS2CL AMFR AMN1 ANAPC16 ANAPC7 ANGEL2 ANK1 ANKHD1 ANKRA2 ANKRD46 ANKRD9 ANKZF1 ANP32A ANXA11 ANXA2 ANXA4 ANXA6 ANXA7 AOAH AP1B1 AP1G2 AP3S1 AP4B1 APAF1 APEX1 APH1A APOL3 APOO APP APPL2 APTX ARAP1 ARB2A ARFIP1 ARFRP1 ARGLU1 ARHGAP15 ARHGAP25 ARHGAP26 ARHGAP30 ARHGEF1 ARHGEF10L ARHGEF2 ARHGEF3 ARIH2 ARL17B ARL6IP1 ARNT ARPC1A ARPC2 ARPC4 ARRB1 ARRB2 ASB8 ASCC2 ASH2L ASL ASNSD1 ASPH ATF7IP ATF7IP2 ATG12 ATG13 ATG16L1 ATG16L2 ATG3 ATG4B ATG4D ATG9A ATM ATOSA ATP10A ATP2A2 ATP5F1A ATP5ME ATP5MF ATP5MK ATP5PB ATP6V0B ATP6V1H ATP8B4 ATP9B ATPAF1 ATR ATRIP ATRX AUP1 AVIL B2M B4GALT3 B4GALT4 BABAM2 BAG6 BAK1 BARD1 BAZ1A BBIP1 BBX BCAS4 BCL2 BCL6 BCL7B BCLAF1 BECN1 BICD2 BIN3 BIRC6 BLTP2 BLVRA BNIP3L BPHL BPTF BRD2 BRD7 BRD8 BRD9 BSG BTD BTG3 BTN2A1 BTNL8 BZW1 C12orf57 C14orf93 C1GALT1 C1orf162 C4orf33 C5orf22 C5orf63 C8orf76 CA13 CA5B CALCOCO2 CALM3 CAMK1D CAMK2G CANX CAP1 CAPN2 CAPN3 CARHSP1 CARS2 CASC3 CASP1 CASP10 CASP2 CASP3 CASP8 CASP8AP2 CC2D2A CCAR2 CCDC15 CCDC32 CCDC77 CCDC82 CCDC88C CCNC CCNDBP1 CCNE2 CCNH CCNL1 CCNQ CCP110 CD200 CD33 CD38 CD40 CD44 CD53 CD55 CD63 CD68 CDC14A CDC42 CDK5RAP1 CDKN3 CDS2 CEBPZOS CELF1 CEMIP2 CEP192 CEP57 CERS2 CFAP20 CFLAR CHD1L CHD2 CHMP2A CHMP3 CHMP7 CHN1 CHTOP CIITA CIRSR CKLF CLASP1 CLASRP CLCN3 CLEC17A CLEC7A CLIC1 CLIP1 CLK2 CLK3 CLPTM1L CLTC CLYBL CMTM3 CNDP2 CNEP1R1 CNIH4 CNN2 CNOT10 CNOT6L CNOT7 CNOT9 CNPY3 CNPY4 COA1 COA4 COG3 COG4 COMMD2 COMMD4 COMMD5 COMMD6 COPA COPB1 COPB2 COPG1 COPS3 COPS4 COPS6 COPS7A COQ10A COQ4 CORO1A COX11 COX7A2L CPEB4 CPNE1 CPNE2 CREBZF CS CSDE1 CSF3R CSK CSNK1G3 CSNK2A1 CSNK2A2 CSNK2B CSTF1 CSTF2 CSTF3 CTBP2 CTNNBL1 CTSA CYB561A3 CYBA CYBC1 CYFIP1 CYLD CYRIB CYTH4 CZIB DAGLB DAP3 DARS1 DBF4 DCAF7 DCAF8 DCTN3 DCUN1D4 DDB1 DDB2 DDX10 DDX17 DDX23 DDX31 DDX39A DDX3X DDX42 DDX46 DDX49 DDX5 DDX56 DDX6 DECR1 DEDD2 DELE1 DENND2D DENND3 DENND6A DGAT2 DGKA DHFR DHRS12 DHRS9 DHX38 DHX57 DHX8 DHX9 DIAPH1 DICER1 DIP2A DLD DMC1 DMXL1 DNAJA3 DNAJA4 DNAJB12 DNAJC10 DNAJC19 DNAJC2 DNASE1 DNASE1L1 DNM1L DOCK10 DOCK8 DOP1A DPF2 DPM1 DPY30 DSTYK DUSP18 DUSP6 DUT DYNC1LI1 DYRK2 DYSF ECE1 ECH1 ECPAS EEF1A1 EEF1B2 EEF1D EEF2 EHBP1L1 EHD1 EI24 EIF2AK1 EIF2B2 EIF2B5 EIF2D EIF2S3 EIF3D EIF4A1 EIF4A2 EIF4B EIF4E2 EIF4E3 EIF4ENIF1 EIF4G2 EIF4H EIPR1 ELAC2 ELF2 ELL2 ELMO1 ELMO2 ELMOD3 ELOA ELOB ELOC ELOVL5 EML2 EML4 ENSA ENY2 EOLA1 EPB41 EPS15 ERCC1 ERCC3 ERCC6 ESYT2 ETF1 ETFB EVL EWSR1 EXOC4 EXOC7 EXOSC2 EXT2 EZR FAF1 FAM120A FAM120AOS FAM13A FAM184A FAM204A FAM216A FAM217B FANCI FARSA FASTKD2 FBL FBXL20 FBXL3 FBXO11 FBXO25 FBXO3 FBXO32 FBXO38 FBXO7 FBXW4 FBXW7 FCGR2A FCGR3A FCGR3B FCRL2 FDFT1 FGD3 FH FHIP1B FHIP2B FIP1L1 FKBP1A FKBP5 FLI1 FLII FLNA FMNL1 FNDC3B FOXN2 FOXN3 FOXP1 FPR1 FRMD4B FRYL FTH1 FTSJ1 GADD45B GALNT7 GANAB GAPVD1 GARS1 GATD3 GBA1 GBA2 GBE1 GBGT1 GIGYF2 GIMAP4 GIMAP5 GIT2 GK5 GLB1 GLCCI1 GLUL GLYR1 GMEB1 GMFG GMPR2 GNAI2 GNAS GNB2 GNL2 GNPDA2 GOLGA2 GOLGA4 GON4L GORAB GOT2 GPBP1 GPR107 GPRASP3 GPS2 GPX1 GRAMD4 GRAP2 GRB2 GRHPR GRIPAP1 GSTCD GSTM4 GSTO1 GSTP1 GTF2H2 GTF2I GUCD1 GUCY1A1 GUK1 GUSB HACE1 HADH HAPSTR1 HARS1 HAUS8 HAX1 HCFC2 HCLS1 HDAC2 HDGF HDHD5 HDLBP HECTD1 HECTD4 HEMK2 HERC1 HERC3 HERPUD1 HGF HINT2 HIPK1 HK1 HLA-E HLCS HM13 HMGCL HMOX2 HNRNPA1 HNRNPAB HNRNPC HNRNPDL HNRNPF HNRNPH1 HNRNPK HNRNPLL HNRNPR HNRNPU HPS4 HS1BP3 HSBP1 HSD17B4 HSD17B6 HSD17B7 HSPA8 HSPA9 HSPBAP1 HSPD1 HTATIP2 HUWE1 HVCN1 HYCC1 HYCC2 ICE2 ID2 IDH3G IDNK IDS IFFO1 IFI35 IFITM2 IFNGR2 IFRD1 IFT43 IFT74 IFT80 IGF1R IGFLR1 IK IKBKB IL10RB IL6R IMMP2L IMMT IMP4 IMPDH1 IMPDH2 INPP5D INTS11 INTS4 INTS6 INTS9 IP6K1 IP6K2 IPCEF1 IPO5 IQCH IRAG2 IRAK4 IRF2 ISG20 ITFG2 ITGAE ITGAX ITGB2 ITPK1 ITSN2 IVNS1ABP IWS1 JAML JARID2 JMJD1C JMJD4 KARS1 KAT5 KAT6A KAT8 KATNBL1 KBTBD2 KBTBD3 KCNAB2 KCTD15 KDM1A KDM3A KDM3B KDM5C KIAA0319L KIF13A KIF27 KLC1 KLF6 KLF8 KLHL2 KLHL20 KMT2E KNTC1 LAMP1 LAMTOR1 LAMTOR2 LAMTOR4 LAMTOR5 LCK LCN2 LCOR LCP1 LCP2 LDAF1 LDHA LDHB LGALS8 LGMN LILRA2 LILRB2 LILRB4 LIMD2 LIN37 LIN7C LINS1 LMAN1 LMO4 LNPEP LOC102724594 LONP2 LPCAT4 LPIN1 LPP LRBA LRCH3 LRG1 LRP10 LRRC37A LRRC37B LRRC47 LST1 LTA4H LUC7L2 LYPLA1 LYPLAL1 M6PR MACO1 MACROH2A1 MADD MAGED2 MAK MAP2K2 MAP2K6 MAP3K4 MAPK7 MARS1 MAT2B MATR3 MBD1 MBIP MBNL1 MBTPS1 MCM7 MCPH1 MCRS1 MCTP2 MDM2 MED13L MED23 MED6 MEF2A MEF2C MEFV METAP1 METTL15 METTL17 METTL22 METTL2A METTL2B METTL3 MFF MGAM MGAT4A MGST3 MICAL1 MICOS10 MICU1 MIGA1 MIOS MKLN1 MKNK1 MLKL MLLT10 MMP25 MNAT1 MOB3A MON1B MORC2 MPDU1 MRE11 MRM2 MRPL16 MRPL35 MRPL37 MRPL40 MRPL43 MRPL49 MRPL55 MRS2 MS4A6A MS4A7 MSL3 MT1E MT2A MTA2 MTERF1 MTFR1L MTG1 MTHFD1 MTIF3 MTMR14 MTMR3 MTO1 MTX1 MVK MX2 MXI1 MYCBP2 MYD88 MYEF2 MYG1 MYL12A MYL12B MYO1F N4BP2L2 NABP1 NABP2 NACA NADSYN1 NAE1 NAMPT NARF NARS1 NAT9 NBPF14 NBPF19 NCAPD3 NCAPG2 NCF2 NCOA7 NCR1 NCSTN NDEL1 NDFIP2 NDUFA11 NDUFB8 NDUFB9 NDUFS6 NDUFV1 NEK4 NELFCD NELFE NFATC3 NFE2L2 NFKB1 NFKB2 NFKBID NFYA NFYC NGDN NHSL2 NIPAL3 NIPSNAP2 NISCH NIT1 NKTR NLRC5 NLRP3 NMRAL1 NOL12 NOP16 NOP2 NPIPB5 NPL NR3C1 NRBP1 NRDC NSD3 NSMCE1 NSRP1 NSUN4 NSUN5 NT5C2 NUBPL NUCB2 NUCLEOLIN NUDT4 NUDT5 NUP205 NUP85 NUP93 NXPE3 OARD1 OAZ1 OGA OGFR OGT OLA1 OPRL1 OPTN ORAI2 ORC3 ORC4 OS9 OSBP2 OSBPL10 OSBPL2 OSBPL8 OSER1 OSGEPL1 P2RX4 P3H1 PA2G4 PABPC1 PACSIN2 PALS2 PAN2 PANK2 PARN PARP12 PATL2 PATZ1 PAWR PAXBP1 PAXIP1 PBLD PBRM1 PBX3 PBXIP1 PCBP2 PCCB PCM1 PCMT1 PCMTD2 PCNP PCNX2 PCYT1A PDCD10 PDCD2 PDCD4 PDCD6IP PDE6D PDE8A PDHA1 PDXDC1 PEA15 PECAM1 PELI3 PES1 PEX16 PEX3 PFDN2 PFKL PGM2 PHC2 PHF12 PHF20 PHF20L1 PHOSPHO1 PHTF1 PIAS1 PID1 PIGB PIGL PIK3CB PIK3CD PIN1 PINK1 PIP4K2A PITPNA PITRM1 PLAC8 PLAG1 PLCG2 PLD1 PLEKHA8 PLEKHJ1 PLEKHM1 PLEKHO1 PLSCR4 PNISR PNKD POGK POLD2 POLG POLR1B POLR1H POLR2B POLR2G POLR2J POLR3F POMP POMT1 POP5 POU2F1 PPFIA1 PPIA PPIP5K1 PPP1CC PPP1R12A PPP1R9B PPP2R1B PPP2R2A PPP2R5C PPP3CC PPP4R1 PPP6C PPP6R1 PPP6R3 PRDM5 PRDX4 PREPL PRKAB1 PRKACB PRKAR1A PRKCH PRKD2 PRKD3 PRMT2 PRPF3 PRPF40A PRPS1 PSAP PSEN1 PSEN2 PSMA3 PSMA6 PSMB1 PSMC3 PSMC5 PSMD12 PSMD2 PSMD4 PSMD5 PSMD6 PSME2 PSTPIP1 PTDSS1 PTEN PTK2 PTMA PTP4A2 PTPMT1 PTPN13 PTPN6 PTPN7 PTPRC PTPRE PTS PUM2 PUS10 PUS3 PUS7L PYCR2 RAB11FIP1 RAB24 RAB29 RABGGTB RACGAP1 RACK1 RAD21 RAD51AP1 RALBP1 RALGAPA1 RALGPS1 RALY RAN RASGRP1 RASGRP2 RBBP4 RBBP7 RBKS RBM14 RBM39 RBM4 RBM47 RBM5 RBMS1 RBMX RCBTB1 RCOR3 RCSD1 RELCH REV1 RFC2 RFC5 RFT1 RFTN1 RFWD3 RHOBTB3 RHOH RHOT1 RIPOR2 RMC1 RMP64 RNASEH2B RNASEK RNF114 RNF13 RNF19B RNF216 RNF220 RNF24 RNF25 RNF34 RNF38 RNPEP RO60 RPL11 RPL12 RPL13 RPL15 RPL17 RPL18 RPL19 RPL21 RPL27A RPL3 RPL31 RPL32 RPL34 RPL38 RPL7L1 RPL8 RPL9 RPLP0 RPLP1 RPLP2 RPS10 RPS11 RPS12 RPS13 RPS14 RPS15A RPS17 RPS2 RPS25 RPS29 RPS3 RPS4Y1 RPS6 RPS6KA1 RPS8 RPS9 RPSA RRBP1 RREB1 RSPRY1 RSRC1 RSRP1 RUFY1 RUFY2 RUNDC3A RUNX1 RUVBL1 S1PR1 SAE1 SAMD3 SAMD8 SAP18 SAR1A SARAF SART3 SBF2 SCAF11 SCLT1 SCML4 SCOC SCP2 SCYL1 SEC11C SEC13 SEC14L1 SEC23IP SEC24C SEC61A1 SEC61B SEC62 SECISBP2 SELENOF SELENOH SELENOK SELENOS SEMA4D SENP2 SEPTIN2 SEPTIN7 SERAC1 SERINC3 SERPINB1 SF3B1 SFI1 SGF29 SH2D3C SH3BP5L SH3GLB2 SH3KBP1 SHMT1 SIK3 SIPA1L1 SIRAL2 SKIC8 SKP2 SLA SLC12A4 SLC15A3 SLC15A4 SLC20A1 SLC23A2 SLC25A12 SLC25A13 SLC25A46 SLC35H1 SLC37A4 SLC39A8 SLC3A2 SLC4A7 SLC5A6 SLC66A2 SLC7A6OS SLC7A7 SLC9A9 SLFN11 SLIRP SLTM SLX1A SMARCA1 SMARCE1 SMC4 SMIM7 SMUG1 SMYD3 SNAPC5 SNCA SNF8 SNRNP25 SNRNP35 SNRNP40 SNRPB SNRPG SNRPN SNU13 SNX1 SNX14 SNX17 SORD SORL1 SP1 SPAG9 SPATA20 SPECC1 SPEF2 SPG11 SPG7 SPIDR SPPL2A SPRTN SPTAN1 SQOR SRA1 SRGAP2 SRPK2 SRPRA SRRM2 SRSF1 SRSF11 SRSF3 SRSF7 SS18 SSNA1 ST3GAL1 ST3GAL3 ST3GAL6 ST6GAL1 ST6GALNAC6 ST7 STARD3 STAT2 STAT3 STAT5A STAT6 STAU1 STK40 STN1 STRADA STRIP1 STX10 STX16 STX17 STXBP3 SUCLG1 SUGP2 SULF2 SUMF2 SUN2 SUPT20H SURF4 SUV39H2 SWI5 SYCP2 SYNE1 SYNE2 SYNRG SYPL1 SYTL2 SZT2 TAB2 TADA3 TAF1D TAFAZZIN TAL1 TALDO1 TANGO2 TANK TAOK1 TAP1 TAPT1 TASOR2 TASP1 TBC1D1 TBC1D14 TBCE TBCEL TCEA1 TCERG1 TCF25 TCHP TCIRG1 TCP1 TCP11L1 TCP11L2 TDG TDP1 TECPR2 TENT2 TERF1 TERF2 TESPA1 TFE3 TFEB TFG TGFBI THADA THAP7 THEM4 THEMIS THEMIS2 THOC2 THOC5 TIA1 TIAM1 TIMM23B TINF2 TKT TLDC2 TLE4 TM2D1 TMA7 TMCO6 TMED3 TMEM123 TMEM129 TMEM131 TMEM131L TMEM161B TMEM164 TMEM176B TMEM18 TMEM248 TMEM260 TMEM33 TMEM50B TMEM59 TMEM68 TMEM87A TMPO TMSB4X TNFRSF25 TNFSF10 TNFSF14 TNIK TNIP2 TNS1 TOMM5 TOP3A TPD52 TPRKB TRA2A TRA2B TRAF3 TRAFD1 TRAM1 TRAPPC12 TRAPPC4 TRIM10 TRIM16 TRIM22 TRIM25 TRIM27 TRIM39 TRIM52 TRIP11 TRIP12 TRMO TRMT1 TRMT112 TRMU TRNT1 TRPS1 TSC2 TSC22D2 TSC22D4 TSN TSPAN17 TSSK4 TSTD2 TTC16 TTC5 TTC7A TTC9C TTLL5 TUBA1A TUBA1B TUBA4A TUBGCP2 TUT4 TVP23B TXNDC15 TXNDC17 TXNRD1 TYK2 U2AF1 UAP1 UBA1 UBA52 UBA6 UBA7 UBAC1 UBAC2 UBE2D2 UBE2D3 UBE2F UBE2I UBE2V1 UBL7 UBR1 UBXN1 UBXN11 UCHL5 UFD1 UHMK1 UIMC1 UNC93B1 UPF2 UQCRB UQCRC1 UQCRQ URGCP URM1 USO1 USP10 USP16 USP22 USP3 USP33 USP4 USP40 USP5 USP8 UTP14A UTP6 UTRN UTY UXS1 VAPA VASP VEZF1 VIM VKORC1 VPS11 VPS13B VPS13C VPS13D VPS26C VPS35 VPS35L VPS39 VPS41 VPS45 VPS50 VPS53 VPS8 VRK2 VRK3 WAC WARS1 WASHC4 WDR1 WDR33 WDR4 WDR41 WDR45 WDR53 WDR55 WDR73 WDR75 WHR1 WRAP73 WRNIP1 WWP1 XNDC1N XPNPEP1 XPO4 XPO6 XRCC6 YAE1 YARS1 YBEY YIPF1 YLPM1 YPEL3 YTHDF2 YTHDF3 YWHAZ YY1AP1 ZBED11 ZBTB14 ZBTB20 ZBTB3 ZBTB35 ZBTB40 ZBTB7B ZC3H11A ZC3HC1 ZCCHC10 ZCCHC9 ZDHHC13 ZDHHC20 ZDHHC3 ZDHHC7 ZFAND1 ZFP36L1 ZFP62 ZFTRAF1 ZFY ZFYVE27 ZHX1 ZMYM1 ZMYM5 ZMYND8 ZNF136 ZNF160 ZNF207 ZNF230 ZNF232 ZNF236 ZNF266 ZNF274 ZNF276 ZNF280D ZNF324B ZNF33A ZNF33B ZNF410 ZNF429 ZNF473 ZNF493 ZNF506 ZNF525 ZNF546 ZNF552 ZNF558 ZNF559 ZNF587 ZNF613 ZNF621 ZNF667 ZNF692 ZNF7 ZNF706 ZNF707 ZNF773 ZNF780A ZNFX1 ZNG1B ZNG1C ZNG1E ZRANB1 ZRSR2 ZXDC ZZZ3

Column: NIHMS1780714-supplement-6.xlsx-TabS5B_lDAS_isoform_usage_Ttest-Unnamed_29
Caption: DS intron clusters across the four-point time course for the two groups (Figures S5A–S5C; **Tables S5A**)
Genes (567): AAAS AARSD1 ABCF3 ABRAXAS1 ACACA ACAP2 ACOT8 ADAM28 ADCK2 ADPGK AGAP3 AGPAT4 AKT2 ANAPC5 ANKRD13D ANKRD44 ANXA4 AP2B1 APAF1 APC APH1A APOLD1 APOO APPL2 ARHGEF2 ARHGEF3 ARL15 ARL8B ARPC2 ARRB2 ASAH1 ASCC1 ASCC2 ASPH ATG16L1 ATG16L2 ATG4B ATG7 ATP11A ATP2A2 ATXN10 AUTS2 B2M BAZ1A BAZ2B BCAR3 BCAS3 BCR BIN3 BLOC1S2 BMAL1 BOD1 BOLA1 BORCS5 BPTF BRD7 BTBD7 BTK BTN2A2 BUD23 CAPN2 CAPZB CASP1 CASP3 CASP8 CBFA2T2 CCDC142 CCDC17 CCDC66 CCDC82 CCM2 CCNDBP1 CCNT2 CCT4 CCT6A CCT8 CD163 CD300LF CDC14A CDC14B CDC27 CDYL CELF1 CENPC CENPK CEP164 CEPT1 CERS2 CFLAR CHD1 CHD2 CINP CLASP1 CLEC7A CLIP1 CLK1 CNN2 CNOT9 COMMD2 COPG1 CORO1C COTL1 CREB5 CSNK2A1 CSTF2 CTNNA1 CTNNBL1 CTR9 CTSA CTSH CUL3 CYTH2 DALRD3 DAZAP1 DCAF8 DCTN3 DDB1 DDX3X DDX3Y DDX46 DECR1 DENND3 DENND5A DHDDS DHX57 DICER1 DIS3L DISC1 DLG1 DMTF1 DNAAF2 DNAJC19 DNM1L DNM2 DPP4 DUS1L DYNC1LI2 DYRK2 ECI2 EEF1A1 EEF1D EGLN2 EIF3C EIF3K EIF4A1 EIF4E2 EIF4E3 EIPR1 ELF2 ELOC ELOVL5 ENTPD1 ENY2 EWSR1 EXOC7 EXOSC10 EXOSC2 EXT2 FAM111A FAM13A FAM204A FAM216A FAM227B FAM91A1 FBP1 FBXL5 FBXO21 FBXO38 FECH FIP1L1 FNDC3B FOXN3 FRMD4B FUNDC1 FYCO1 FYN GABPB2 GALNT11 GANAB GARS1 GAS7 GET3 GGNBP2 GIGYF2 GIT2 GLUL GLYR1 GMPR2 GNB1 GNL1 GNPDA1 GOLGB1 GPHRB GRK5 GTF2I GUCD1 GUCY1A1 HERPUD1 HIF1A HIKESHI HK1 HM13 HMGCR HNRNPDL HNRNPK HPGD HSBP1 HSD17B7 HSPA8 HSPD1 HTATSF1 IBA57 ID2 IFT52 IFT81 IL16 ING4 INTS4 IP6K1 IRF8 ITGA5 ITM2C ITPA ITPR1 ITSN2 JARID2 JKAMP JMJD6 KARS1 KAT8 KCNJ2 KDM2A KDM3B KDM5C KDM5D KIAA1328 KIDINS220 KIF13A KLF4 KLF6 KLHDC4 KPNB1 KRIT1 LARS1 LAS1L LDLRAD4 LGALS8 LIG3 LILRA2 LILRB2 LILRB4 LPIN1 LRBA LRCH3 LRRC14 LTA4H LTBR MANEAL MAP3K8 MAPKAPK5 MAPRE2 MARK3 MARS1 MATR3 MBD1 MBNL1 MED6 MEF2C MEI1 METTL3 METTL6 MFF MGAT4A MIS18BP1 MKNK1 MLH1 MLLT10 MORC2 MORF4L2 MSANTD2 MSI2 MSL3 MTA2 MTFR1L MTMR3 MTR MTRES1 MTRFR MX1 MX2 MXI1 MYBL1 MYL6 MYO1F MYSM1 NAB1 NACA NAGK NANS NBPF14 NBPF19 NBPF26 NCOA1 NCOA2 NCOA7 NCSTN NDUFB2 NDUFB9 NDUFS4 NEK7 NF1 NFKB1 NFXL1 NFYC NIT1 NMT1 NOM1 NOP56 NR2C1 NSD2 NSMCE1 NUP54 NUP85 NUP93 OSBPL8 OXA1L OXR1 PAK1 PAN2 PBRM1 PCBP2 PCMTD2 PCNX2 PCSK7 PDCD2L PDCD6IP PDE4D PDHA1 PEA15 PEX19 PHF14 PHF20L1 PHKB PIK3CB PIK3CD PIK3R1 PITRM1 PIWIL4 PKNOX1 PLPP5 PLXNC1 PMPCA POLDIP3 POLR1B POU2F1 PPFIA1 PPID PPIE PPIP5K2 PPM1M PPP1R12A PPP1R12B PPP1R7 PPP2R1B PPP2R5A PPP6R3 PPTC7 PRDM2 PRKAR1A PRMT1 PRMT2 PRPF8 PSMD11 PSMD2 PSMD6 PSMD9 PTPN12 PTPN6 R3HDM1 RABGAP1 RAD21 RAN RASAL3 RBBP6 RBCK1 RBM17 RBM23 RBM39 RCBTB1 RCBTB2 RCHY1 RCN2 RCOR3 REV3L RFT1 RHEBL1 RHOQ RHOT1 RNF114 RNF13 RNF19A RNF213 RNF34 RNF38 RNF4 RPL18 RPL28 RPL29 RPL3 RPS15A RPS25 RPS6 RSPRY1 RUFY1 RUVBL2 SAMD8 SARAF SASH1 SCAF11 SCAPER SCFD1 SDCBP SEC14L1 SECISBP2 SELENOF SEPTIN1 SEPTIN7 SERPINE2 SETX SHMT1 SIPA1L1 SIRAL2 SIRPB1 SIRT7 SLC20A1 SLC2A3 SLC30A6 SLC38A1 SLC38A2 SLC41A3 SLC50A1 SLC9B2 SMARCA2 SMC4 SMC6 SMIM24 SMPDL3A SNRNP35 SNRPG SNX1 SNX10 SNX16 SPAG7 SPECC1 SPIDR SPRTN SPTB SRA1 SREK1 SRI SRPK1 SRSF1 SRSF10 SRSF11 SSR4 ST6GAL1 ST7L STAMBP STIM1 STRADA STRIP1 STRN3 SUPT20H SYNE1 SYNJ1 TACC1 TAF1 TAP1 TAPT1 TARS1 TBC1D5 TBC1D8 TCF12 TCF25 TCP11L2 TFRC THADA THYN1 TIMM44 TKT TMA7 TMBIM4 TMEM131L TMEM165 TMEM33 TMEM62 TMEM87A TMSB4X TMX3 TNIK TNRC6A TOMM40L TP53 TPM1 TPT1 TRA2B TRAFD1 TRAPPC3 TRAPPC9 TRIP12 TRMT10A TRNT1 TSG101 TSPAN31 TTC7A TTC9C TTLL4 TXNDC12 TYW1 UBA5 UBC UBE2D3 UBE2F UBE2J2 UBE2W UBE3A UBXN1 UFSP2 UHRF1 UIMC1 UNC50 USP19 USP3 USP33 USP39 USP4 USP48 USP5 USP9X VMA22 VPS11 VPS13A VPS13C VPS35L VPS41 VRK2 WASHC4 WDR19 WDR20 WDR53 WNK1 YBX3 YIPF3 YWHAB ZBTB37 ZCCHC9 ZDHHC16 ZDHHC17 ZNF155 ZNF160 ZNF24 ZNF611 ZNF675 ZNF707 ZNF81 ZNF841 ZNG1F

Column: NIHMS1780714-supplement-6.xlsx-TabS5B_lDAS_isoform_usage_Ttest-Unnamed_36
Caption: DS intron clusters across the four-point time course for the two groups (Figures S5A–S5C; **Tables S5A**)
Genes (139): ABI1 AHI1 ALG1 ANKRD28 ANXA2 ANXA6 ARL1 ATP5F1A AUTS2 BCAR3 CA5B CASP6 CCP110 CCT8 CEP135 CEP83 CEPT1 CHD9 CLASRP CLK1 CNTRL COG3 COMMD7 CSNK1G3 CTSC CYRIB DAB2 DBNL DECR1 DEK DHRS4 DHX15 DUS1L EIF4A1 EPG5 EPHB4 EPS15L1 FAM91A1 FBXL16 FLOT1 GALNT1 GPATCH8 GPHRB GTF2H1 HGF HNRNPLL HNRNPU ING4 INPP1 INTS6 KANSL1 KDM3B KPNB1 KTN1 LITAF LRBA LRRFIP2 MANBA MAP3K2 MARK3 MATR3 MCTP2 MFSD1 MFSD2A MPP7 MYL6 MYO1F NAF1 NAP1L1 NDUFB5 NDUFV2 NFKBIZ NIPAL2 NIPAL3 NR2C1 NUB1 OSBPL8 PARP15 PDE4DIP PEAK1 PFDN5 PHF20L1 PHLPP2 PHTF1 PICALM PLCG2 POC1B PPP1R12B PPP2R3C PPP6R3 PSMD11 RASGRP2 RBBP6 RBM23 RBM39 RBMS1 RICTOR RNF13 RNF213 RPL27 SEMA4D SEPTIN2 SEPTIN7 SESN1 SIPA1L1 SLC10A7 SLC30A6 SLC36A1 SLC38A2 SLC51A SLTM SMC4 SNX13 SNX16 SPART SPATA6 SSB STIP1 SUMF2 TADA2A TBCA TCF7 TFG THOC6 TLE4 TMBIM4 TRAF3IP3 TRMT10A TSG101 TTC33 UBE2E1 UBP1 UBR3 UIMC1 WAC WDR41 ZCCHC14 ZDHHC17 ZNF655

Column: NIHMS1780714-supplement-6.xlsx-TabS5B_lDAS_isoform_usage_Ttest-Unnamed_43
Caption: DS intron clusters across the four-point time course for the two groups (Figures S5A–S5C; **Tables S5A**)
Genes (114): ABCA5 BBS2 BECN1 BTD CCDC112 CCDC66 CCDC69 CDKN1B CDYL CNOT4 CPEB4 CUL2 CUL3 DCUN1D4 DDX5 DDX56 DENND5A DYNC1LI1 ECI2 EIF3F FAM227B FANCM FBXO38 FBXO9 FCGR3B FGD4 FLOT1 FOXN3 GCC2 GCLC GMFG GTF2H1 HACE1 HDLBP HEXB HMBS HMGCR INTS6 IRF8 ITGA4 KATNA1 KDM3B KIF1B KLRD1 KMT2C KPNB1 LGALS8 LITAF LMBR1L LPAR2 LRBA MAP3K2 MCTP2 MFSD2A NASP NBR1 NDEL1 NDUFA5 NUMB OGA OSGIN2 PAAF1 PHF14 PIK3C3 PIK3CB PIK3R1 PIM2 POC1B POLR3C PPP1R12A PPP1R12B PRKDC PRPSAP2 PSMA1 PSME3 RBBP6 RBM19 RBM23 RCBTB2 RFX7 RLIG1 RNF213 RNMT RPL9 SBF2 SCML4 SEMA4D SEPTIN2 SGK1 SKP1 SLA SLC51A SMC4 SNX14 SRPK2 SUPT20H SYMPK TBC1D4 TMBIM4 TMEM62 TMX3 TRIM13 TTC3 TTLL4 UBE2W UPF2 USP10 USP39 ZDHHC20 ZFC3H1 ZFYVE27 ZNF195 ZNG1E ZSCAN32

Column: NIHMS1780714-supplement-6.xlsx-TabS5B_lDAS_isoform_usage_Ttest-Unnamed_50
Caption: DS intron clusters across the four-point time course for the two groups (Figures S5A–S5C; **Tables S5A**)
Genes (1056): AARSD1 AASS AATF ABCA5 ABCC6 ABCE1 ABCF3 ABI1 ACADM ACAT1 ACIN1 ACO2 ACP1 ACRBP ACTL6A ACTR2 ADA ADA2 ADAM28 ADCK2 ADCY7 ADGRE5 ADH5 ADPGK AGBL3 AGTPBP1 AK5 ALAS1 ALDH6A1 ALG13 ANAPC16 ANAPC5 ANAPC7 ANGEL2 ANKAR ANKHD1 ANKRD10 ANKRD11 ANKRD13D ANXA11 ANXA2 ANXA4 ANXA5 AOAH AP1G1 AP1S2 APAF1 APH1A API5 APOLD1 APOM APOO APP APPL2 ARB2A AREL1 ARFGAP2 ARHGAP21 ARHGAP25 ARHGAP9 ARHGEF3 ARIH1 ARL15 ARPC1A ARPC2 ARPC4 ARPC5L ARRB2 ASAH1 ASAP1 ASCC2 ASPH ATF7 ATF7IP ATG16L1 ATG3 ATG4B ATP11A ATP11C ATP5F1A ATP6AP1 ATP6V1H AUP1 B2M BAZ2B BBS2 BCCIP BCKDHB BCL2 BDP1 BECN1 BID BIN3 BLTP2 BLVRA BMP2K BOD1 BRAP BRD7 BUD23 C18orf21 C9orf85 CALD1 CAMK2G CANX CAPN2 CAPZB CARS2 CASK CASP1 CASP4 CAST CBLIF CC2D2B CCAR2 CCDC112 CCDC66 CCDC82 CCM2 CCNA2 CCND3 CCNDBP1 CCNG1 CCNG2 CCP110 CCT5 CCT8 CD163 CD36 CD40 CD44 CD63 CD82 CDC14A CDC42 CDK14 CDK5RAP1 CDKN1B CDV3 CELF2 CENPK CEP135 CEP41 CEPT1 CERS2 CFLAR CHD2 CHMP2B CHORDC1 CHURC1 CIAO2A CINP CIRSR CLASP1 CLASP2 CLEC7A CLK3 CLN3 CLNS1A CLOCK CLPTM1L CLTC CMSS1 CNEP1R1 CNIH3 CNN2 CNOT1 CNOT2 CNOT7 CNOT9 CNPY4 CNTRL COG3 COG4 COMMD2 COPB1 COPG1 COPS5 COPS6 COQ6 CORO1C COTL1 COX15 COX4I1 COX7A2L CPNE2 CRBN CRYZL1 CSNK2A1 CSTF1 CTNNA1 CTNNBL1 CTSA CTSC CTSH CUL3 CYB5R1 CYFIP2 CYTH4 CZIB DAB2 DBF4 DCP2 DCTN1 DCTN3 DCUN1D2 DCUN1D4 DDB1 DDHD1 DDHD2 DDX19A DDX20 DDX27 DDX3X DDX42 DDX46 DDX52 DDX56 DDX6 DENND2D DENND3 DENND5A DERA DGAT2 DGCR8 DGKD DHDDS DHX57 DICER1 DLG1 DMTF1 DMXL1 DMXL2 DNAAF10 DNAJC19 DNM1L DOCK2 DOCK7 DOCK8 DPH7 DPP4 DPY19L3 DRG2 DSE DUS1L DUS4L DYNC1LI1 DYNC1LI2 DYRK2 ECI2 EDEM3 EEF1A1 EEF1D EFCAB7 EFTUD2 EGLN2 EHD1 EHMT2 EIF1B EIF2B5 EIF3D EIF4A1 EIF4E2 EIF4E3 EIF4G2 EIF4G3 EIPR1 ELAC2 ELF2 ELOVL5 EML2 ENO2 ENTPD4 ENY2 EOLA1 EPB41 EPC2 EPG5 EPHA4 EPHB1 ERCC6L2 ERGIC3 ESYT2 ETF1 EVL EWSR1 EXOC4 EXOSC10 EXOSC7 EXOSC8 EZR FAH FAM107B FAM13A FAM204A FAM221A FAM78A FAM91A1 FAR1 FBP1 FBXL12 FBXL3 FBXO38 FBXW7 FCGR3B FCRLA FECH FGGY FIP1L1 FKBP15 FKBP1A FLOT1 FLYWCH1 FMR1 FNBP1 FNDC3A FNDC3B FOCAD FOXP1 FRMD4B FUNDC1 FYCO1 FYN GAB1 GALC GALNT11 GANAB GAPDH GAS7 GATAD1 GATD3 GCLC GET3 GFM1 GGA1 GGCX GIGYF2 GIMAP2 GIT2 GLB1 GLUL GLYR1 GMPR2 GNAI2 GNB1 GNL1 GNL3 GNPAT GNPDA1 GOLGA3 GOLGA4 GOLGB1 GOLIM4 GPBP1 GPHRB GPI GPR132 GPRASP3 GRHL1 GRK5 GSTK1 GTF2H1 GTF2H2 GTF3A GUCD1 GUK1 GYG1 H3-3B HACL1 HAUS7 HDAC8 HECTD1 HELB HERC3 HERPUD1 HEXB HIF1A HIKESHI HK1 HLA-A HLA-C HMBOX1 HMGXB3 HMOX2 HNRNPA1 HNRNPC HNRNPF HNRNPH1 HNRNPK HNRNPU HPGD HSBP1 HSD17B10 HSD17B7 HSH2D HSPD1 HTATIP2 HTATSF1 HVCN1 IDH3A IFT27 IGFLR1 IKBKB IKBKE IL16 IL1R1 IL1RAP IL7R ILF2 IMMT IMPDH1 ING4 INTS11 INTS4 INTS7 IP6K2 IPO5 IQGAP1 IRAG2 IRF2 IRF8 IST1 ITGA6 ITGB2 ITSN2 JARID2 JKAMP JMJD6 KALRN KANSL3 KARS1 KAT5 KAT8 KDM2A KDM3A KDM3B KDM5D KIDINS220 KIN KLF4 KLHL22 KPNB1 KRIT1 KY KYNU LAIR1 LAMTOR4 LARS1 LAX1 LCP1 LCP2 LDLRAD4 LEF1 LGALS3 LGALS8 LIG3 LILRA1 LILRB2 LINS1 LOC102724594 LONP2 LPIN1 LRBA LRCH3 LRRC47 LSM8 LST1 LTA4H LTB LTBR LY6E LY9 LZTFL1 MACF1 MAGOHB MAGT1 MAN2C1 MANBAL MAP3K8 MAPK14 MAPK6 MAPKAPK5 MARK3 MAT2B MATR3 MBD1 MBNL1 MBNL3 MBP MBTD1 MBTPS1 MCCC1 MCM10 MCUB MED31 MED6 MEF2C MEFV MEST METTL17 METTL3 METTL5 MGAT4A MIA2 MIB1 MICAL1 MICAL2 MIEN1 MIER1 MKNK1 MLH1 MLLT10 MON2 MORF4L1 MPZL2 MPZL3 MRPL22 MRPL37 MRPL39 MRPL49 MRPL9 MRPS11 MRRF MS4A6A MS4A7 MSL3 MTA1 MTA2 MTFR1L MTMR14 MTMR3 MTOR MTREX MTRFR MTX1 MX2 MXI1 MYL12A MYL6 MYLIP MYO1F NAB1 NABP1 NACA NAE1 NAGA NAGK NAIF1 NAMPT NANS NARS2 NASP NAT9 NBPF14 NBPF19 NBR1 NCOA2 NCOA7 NCOR1 NDEL1 NDUFA12 NDUFA5 NDUFA6 NDUFB2 NDUFB9 NELFCD NF1 NFKBIE NFYC NIN NIT1 NLRP3 NMD3 NMT1 NOL4L NOL8 NOP16 NR2C1 NRDC NSD1 NSFL1C NSMCE1 NSMCE4A NSRP1 NT5C2 NUBPL NUCLEOLIN NUDT13 NUMB NUP205 NUP54 NUP85 NUP93 NVL NXF1 OCIAD1 OGA ORAI2 ORMDL1 OSBPL9 OSER1 OTUD5 OXNAD1 P2RX7 P4HB P4HTM PAG1 PAN2 PARL PARP15 PARP8 PBXIP1 PCCB PCGF1 PCMTD2 PCNP PCNX1 PCNX2 PCSK7 PCYT2 PDCD6IP PDE7A PDE8A PDHA1 PDK1 PEA15 PEX19 PFDN5 PFKFB3 PHB2 PHC2 PHF14 PHF3 PHTF1 PHTF2 PHYH PIEZO1 PIK3CB PIK3CD PIK3R6 PIP5K1B PITRM1 PKNOX1 PLAUR PLCB2 PLEKHH1 PLEKHM1 PLGLB1 PLPBP PLS1 POC1B POLDIP3 POLR1B POLR3F POMGNT1 PPFIBP2 PPIA PPID PPIP5K1 PPM1B PPM1M PPP1CA PPP1CC PPP1R12A PPP2R3C PPP2R5C PPP3CC PPP4R1 PPP6R1 PRDM2 PRKAG1 PRKAR1A PRKCQ PRMT2 PRMT3 PRMT7 PRMT9 PRP4K PRPF3 PRPF40A PRPF8 PSMB1 PSMB6 PSMD2 PSMD5 PSMD9 PSME1 PSME3IP1 PTDSS1 PTGS1 PTPN2 PTPN6 PTPRC PTPRE PTRH2 PUS3 PYROXD2 R3HDM1 R3HDM2 RAB27A RABAC1 RABGAP1 RABGAP1L RABGGTB RAE1 RAN RASGRP1 RBBP6 RBBP8 RBM17 RBM23 RBM25 RBM39 RBM47 RBM5 RBMS1 RCBTB2 RCHY1 RCOR3 REV1 RFC2 RFT1 RFX3 RHOQ RICTOR RIPOR2 RITA1 RMDN3 RNASEH2A RNF111 RNF114 RNF121 RNF13 RNF130 RNF170 RNF19A RNF217 RNF38 RNF4 RNMT RO60 RPGR RPL11 RPL12 RPL13 RPL17 RPL26 RPL30 RPL38 RPL6 RPLP0 RPLP2 RPP25L RPS14 RPS15 RPS17 RPS23 RPS24 RPS6 RPS6KA1 RPS6KC1 RRBP1 RWDD4 SAFB SARAF SCAF11 SCAMP3 SCOC SDF2 SDHB SEC14L1 SEC24C SEC31A SELENOS SENP2 SENP3 SENP6 SEPHS1 SEPTIN1 SEPTIN2 SEPTIN7 SERBP1 SETD3 SF3B1 SF3B2 SFI1 SGK1 SH2D3C SHMT1 SIK3 SIRAL2 SIRT7 SKIC8 SKP1 SLC11A1 SLC16A10 SLC17A5 SLC22A5 SLC25A12 SLC25A26 SLC25A3 SLC29A1 SLC2A3 SLC30A6 SLC35A3 SLC35G1 SLC38A2 SLC50A1 SLC66A2 SLC9B1 SLF2 SLIRP SLX1A SLX1B SMAD2 SMARCA2 SMARCE1 SMG7 SMNDC1 SMYD3 SNAP23 SNAPC5 SND1 SNRNP40 SNRPA1 SNRPB2 SNW1 SNX10 SNX16 SNX17 SNX5 SP100 SPAG7 SPG11 SPOP SPRTN SPTAN1 SRA1 SRI SRP68 SRPK1 SRPRA SRSF1 SRSF10 SRSF11 SRSF9 SSNA1 ST3GAL5 ST6GAL1 STAG1 STAMBP STAP1 STAU2 STIM1 STK40 STN1 STRIP1 STT3A STXBP3 SUCLA2 SUCLG1 SUMF2 SUN2 SUPT20H SUPT4H1 SUV39H1 SYNE2 SYNJ1 SYS1 TACC1 TADA2A TADA3 TAF1D TAFA1 TANGO2 TAOK3 TAP1 TAPT1 TARDBP TARS1 TASOR TATDN2 TBC1D20 TBC1D22A TBC1D5 TBC1D8 TBCA TBCE TBPL1 TBXAS1 TCEA1 TCERG1 TCF25 TCP1 TCP11L2 TEFM TENT2 TERF2 TFIP11 TFRC TGFBI THAP5 THEM4 THEMIS2 THYN1 TIA1 TINF2 TKT TLR1 TM2D1 TM2D3 TMA7 TMBIM1 TMBIM4 TMEM101 TMEM131L TMEM132D TMEM161B TMEM164 TMEM18 TMEM208 TMEM273 TMEM33 TMEM50B TMEM68 TMEM87A TMPO TMTC2 TMX3 TNFRSF10C TNFRSF14 TNFSF13 TNIK TNRC6A TOP3A TPM1 TRA2B TRAF3 TRAF3IP3 TRAFD1 TRAPPC10 TRAPPC4 TRAPPC8 TRIM28 TRIP12 TRMT10A TRMT112 TRNAU1AP TRPS1 TSG101 TSNAX TSPAN31 TTC12 TTC13 TTC33 TTC9C TUBA1A TUBGCP2 TXNDC15 TXNDC17 TXNL4B U2AF1 UBA7 UBAP1 UBAP2 UBE2D3 UBE2F UBE2J2 UBE2V1 UBE2W UBE3A UBR2 UBR3 UBXN1 UBXN11 UCK1 UCKL1 UFD1 UGGT2 UPF2 UQCC6 USP15 USP16 USP19 USP3 USP39 USP4 USP40 USP9X USP9Y UVRAG UXS1 UXT VCL VDAC3 VMA22 VMP1 VPS13B VPS13C VPS13D VPS16 VPS35L VPS52 VPS53 VPS8 VRK2 VSIG1 WASHC3 WASHC4 WASHC5 WBP2 WDCP WDR11 WDR20 WDR33 WDR41 WDR48 WIPF1 WIPI2 WWOX WWP1 YBEY YBX3 YPEL2 YTHDC1 ZC3H15 ZCCHC2 ZCCHC9 ZFYVE16 ZNF106 ZNF136 ZNF155 ZNF160 ZNF235 ZNF276 ZNF287 ZNF329 ZNF397 ZNF410 ZNF438 ZNF518A ZNF621 ZNF641 ZNF644 ZNF706 ZNF707 ZNF761 ZNF776 ZNF808 ZNF81 ZNF841 ZNF875 ZNG1B ZNG1E ZNG1F ZRANB2

Column: NIHMS1780714-supplement-6.xlsx-TableS5C_Splicing_factor-TableS5C_Splicing_factor_expression_changes_in_the_temporally_coregulated_clusters_in_the_high_and_low_response_groups; NIHMS1780714-supplement-6.xlsx-TableS5C_Splicing_factor-Unnamed_2; NIHMS1780714-supplement-6.xlsx-TableS5C_Splicing_factor-Unnamed_4; NIHMS1780714-supplement-6.xlsx-TableS5C_Splicing_factor-Unnamed_6; NIHMS1780714-supplement-6.xlsx-TableS5C_Splicing_factor-Unnamed_8; and 5 more
Caption: DS intron clusters across the four-point time course for the two groups (Figures S5A–S5C; **Tables S5A**)
Genes (230): ACIN1 AGGF1 AQR ARGLU1 BAG2 BCAS2 BUB3 BUD13 BUD31 C9orf78 CCAR1 CCDC12 CD2BP2 CDC40 CDC5L CDK10 CDK11A CELF1 CHERP CIRBP CLNS1A CRNKL1 CTNNBL1 CWC15 CWC22 CWC27 DDX17 DDX23 DDX39B DDX3X DDX41 DDX42 DDX46 DDX5 DHX15 DHX16 DHX35 DHX38 DHX57 DHX8 DHX9 DNAJC6 DNAJC8 EFTUD2 EIF4A3 ELAVL1 FAM32A FAM50A FAM50B FRA10AC1 FRG1 FUS GPATCH1 GPKOW HNRNPA0 HNRNPA1 HNRNPA2B1 HNRNPA3 HNRNPAB HNRNPC HNRNPD HNRNPF HNRNPH1 HNRNPH2 HNRNPH3 HNRNPK HNRNPM HNRNPR HNRNPU HNRNPUL1 HSPA1A HSPA8 HSPB1 HTATSF1 IK ILF2 ILF3 ISY1 JUP KHDRBS1 KHDRBS3 KIN LSM2 LSM3 LSM4 LSM5 LSM6 LSM7 LUC7L MAGOH MATR3 MFAP1 NAA38 NCBP1 NCBP2 NKAP NOSIP NRIP2 PABPC1 PCBP1 PCBP2 PHF5A PLRG1 PNN PPIE PPIG PPIH PPIL1 PPIL2 PPIL3 PPIL4 PPP1CA PPP1R8 PPWD1 PQBP1 PRCC PRMT5 PRP4K PRPF18 PRPF19 PRPF3 PRPF31 PRPF38A PRPF4 PRPF40A PRPF6 PRPF8 PTBP1 PTBP2 PUF60 QKI RALY RBBP6 RBFOX2 RBM10 RBM17 RBM22 RBM23 RBM25 RBM39 RBM4 RBM42 RBM5 RBM7 RBM8A RBMX RBMX2 RNF113A RNPS1 SAP18 SAP30BP SART1 SEC31B SF1 SF3A1 SF3A2 SF3A3 SF3B1 SF3B2 SF3B3 SF3B4 SF3B5 SLU7 SMN1 SMNDC1 SMU1 SNIP1 SNRNP200 SNRNP27 SNRNP40 SNRNP70 SNRPA SNRPA1 SNRPB SNRPB2 SNRPC SNRPD1 SNRPD2 SNRPD3 SNRPE SNRPF SNRPG SNW1 SRPK1 SRPK2 SRRM1 SRRM2 SRRT SRSF1 SRSF10 SRSF2 SRSF3 SRSF4 SRSF5 SRSF6 SRSF7 SRSF9 STEEP1 SUGP1 SYF2 SYNCRIP TCERG1 TFIP11 THOC1 THOC2 THOC3 THOC5 THOC7 THRAP3 TOE1 TRA2A TRA2B TTC14 TXNL4A U2AF1 U2AF2 U2SURP UBL5 USP39 WBP11 WDR77 WDR83 XAB2 YBX1 YJU2B ZC3H18 ZCCHC10 ZMAT2 ZNF207 ZNF830
